Paper: PMC5982546
Gene lists read by software from the paper's tables and supplementary files (Rummagene). Names were converted to human gene symbols, whatever the organism studied; row order is not kept.

Column: sensors-18-01530.nxml--Category; sensors-18-01530.nxml--Situation
Caption: in which each category contributes 5 images randomly. The test results are shown in **Table 7**  Statistical results of predictive estimate probability using the Inception V3 model and RODA-FYMeanC1YOLORODA-FYC2C3C4C5C6
Genes (5): C2 C3 C4A C5 C6
